Paper: PMC11141146 (part 1 of 2)
Source: Rummagene, which extracts columns of genes from supplementary tables. Genes are given as human symbols even where the study used another organism, and not in the table's order.

Column: mmc4.xlsx-Sheet1-Table_S2_Lineage-specific_genes_on_the_differentiation_trajectory_of_various_excitatory_projection_neurons
Genes (216): PELI1 GAPDH NFIA EFNA5 ESR2 CADPS THSD7A VWC2 NRN1 ARL17A PCSK5 ADAMTSL1 PCSK2 ZFHX2 GABRG3 RIMS2 PGAP1 CACHD1 EOMES PPP1R14B DYNLL1 GUCY1B1 LIN28B BCL6 OCA2 USP6NL MTUS2 STMN1 KLHL29 FSTL5 ENO4 NEUROD6 SEMA6A NRCAM KCNB2 TUBB3 WLS EYS VRK1 IGFBPL1 CNTNAP4 CECR2 CACNA1A CDKAL1 TMSB10 ABRACL PLXNA2 ENOX2 FTL GALNT17 ANK3 STK17A TMEM196 RASGRF1 NCAM2 SPHKAP SEMA5B DLL3 SOX4 TMSB4X FRMD4B NICOL1 CD24 NYAP2 EML6 DISC1 FOXP2 PSD3 CNTN1 MACROH2A2 ST6GALNAC3 RNF38 HCRTR2 NPR3 CAMK2D DSEL CACNA2D3 BCL11A EPB41L3 NAB1 WASF3 ZNF536 CDH18 BCL11B HS3ST5 PRKX TCF4 CDH7 CNTNAP2 HERC2 NEUROD1 H3-3A SYNE2 NR4A2 SUSD4 ASTN2 MARCKS HNRNPDL TMEM178A RBPJ CHD7 ITGB8 WNT7B SDK1 DCC KCNG1 CARMIL1 PLXDC2 RHBDL3 MAML3 CRB1 SUSD1 TANK STXBP6 TNS3 RGS6 B3GAT1 ABLIM3 ST18 RGMA TLE1 ZNF423 PTMA HECW1 SLC24A2 H3-3B CKB NDST3 SYNDIG1 KSR2 CSAD FAM135B ELAVL4 DOP1B SLC4A8 PDGFC GRIK2 KCNQ3 AASS MAP4K3 NCKAP5 PREX1 FEZF2 KCNH8 SIPA1L2 PIK3R3 PRKCA IL1RAPL2 ANTXR2 SMAD9 GALNT2 PLAG1 IGF2BP1 PRDM8 ZFPM2 BACE2 PDE1C GARNL3 NRG1 DIP2A KCNIP1 CTNNA2 TBR1 CDK17 RASGEF1B GALNT13 ELAVL2 PDE1A SRRM4 MAGI1 EEF1A1 MEIS2 GRIK3 FTH1 GSG1L BRINP3 CABP1 ZEB2 IGFBP2 PRDX1 GNG4 NNAT COMMD2 SLC35G1 HES6 MN1 ADAMTS3 MLIP MYT1 GUCY1A1 OSBPL3 PRICKLE1 TRMT9B COL19A1 NEUROD2 NUMB CLIP1 AHR CELF4 NDST4 SHB RIPOR2 MARCKSL1 CLSTN2 CSRP2 CLTCL1 ID2 GALNTL6 KCNN2 TUBB FAU SLIT3 HS3ST4 NFIX SEZ6 CACNA1E

Column: mmc4.xlsx-Sheet1-Unnamed_1
Genes (192): NFIA MAP4K3 CDKAL1 ABRACL EOMES CRB1 CADPS TNS3 NICOL1 IGFBP2 HES6 PDE1A TANK CECR2 TUBB ZFPM2 BRINP3 DYNLL1 FEZF2 IGF2BP1 ARL17A RIPOR2 MTUS2 TLE1 TUBB3 VWC2 GAPDH HS3ST4 STK17A CAMK2D CLSTN2 DLL3 RGMA RHBDL3 ST18 CNTNAP2 KCNB2 OSBPL3 BCL11B TMSB4X ZFHX2 H3-3A HCRTR2 GALNT2 SMAD9 OCA2 DCC ASTN2 PIK3R3 TMSB10 PDE1C CDH7 H3-3B KCNIP1 NCAM2 KSR2 GRIK2 VRK1 RASGRF1 FAU CNTNAP4 CTNNA2 COMMD2 RNF38 NEUROD2 BACE2 WNT7B PRDX1 TBR1 ABLIM3 EYS STMN1 PLAG1 KCNG1 GABRG3 NRG1 PSD3 ENOX2 TMEM178A PELI1 SPHKAP EML6 NDST3 ELAVL4 MAGI1 SLC4A8 NYAP2 PLXNA2 HS3ST5 LIN28B NUMB MAML3 PCSK2 PRICKLE1 BCL11A CDK17 ST6GALNAC3 FTL FTH1 AASS SOX4 NAB1 ENO4 ANK3 ZNF536 CHD7 MARCKSL1 CKB HNRNPDL GUCY1A1 FSTL5 SLC35G1 CLTCL1 KCNH8 RBPJ CACNA1A GALNT13 ADAMTSL1 PLXDC2 CARMIL1 PRKCA CDH18 NPR3 MLIP SIPA1L2 DSEL PCSK5 SEZ6 MARCKS SLC24A2 ITGB8 CD24 RIMS2 CELF4 NCKAP5 NRN1 TRMT9B FAM135B B3GAT1 GARNL3 WLS CACNA1E CNTN1 MYT1 NFIX DISC1 SLIT3 PGAP1 EFNA5 GNG4 GRIK3 THSD7A NDST4 IL1RAPL2 PPP1R14B KCNN2 RASGEF1B HERC2 CLIP1 SEMA6A TMEM196 HECW1 NR4A2 PRKX CACNA2D3 KCNQ3 MACROH2A2 GALNTL6 NNAT COL19A1 DIP2A IGFBPL1 PTMA USP6NL CACHD1 PDGFC NEUROD6 ELAVL2 SUSD4 ZNF423 WASF3 GUCY1B1 AHR SUSD1 SRRM4 EEF1A1 ADAMTS3 NRCAM NEUROD1 CSAD CABP1 EPB41L3

Column: mmc4.xlsx-Sheet1-Unnamed_2
Genes (479): ODF2L CADM2 CCDC88C ITGA6 NBPF26 GPAM MCEE UNC5D PLCH1 ZNF704 FIGN ADGRA3 DKK3 ID4 BAZ2B WDR49 PLXNA2 UTY IQGAP2 ELF1 EZR TRANK1 ACTN1 TNS3 DNAI1 RAB3GAP2 NRG1 CCDC175 RILPL1 COL9A1 PTPN4 SYNE2 ABCC4 PUS7 CEP120 CAMKMT GPR158 SEMA3C QKI ABHD3 CDH4 PTPRM AGO3 NFE2L2 KLHL5 NEDD4 L3MBTL4 IFT172 FBN2 OXNAD1 MOXD1 ELAPOR1 ANKS6 VCL KCND2 TTC8 POU3F2 SCARA3 SLCO1C1 SOX9 TCF7L2 STK3 ZNF438 FOLH1 FAM227A PLSCR4 RREB1 HSPA4L NBPF14 EVC CCDC6 DPP6 WHRN CUX2 HTRA1 PDLIM3 AMOTL1 LRRC3B ACSS1 TCF7L1 DDAH1 CALD1 EMID1 DNAH10 SRPK2 IFI44L RBFOX1 HEATR5A DTD2 PTPRZ1 STK39 CPNE2 MLC1 CHMP4B PREX2 PLXNC1 SLC8A1 BMP7 SEMA4D COL5A2 THSD4 DCDC1 GFAP SMAD3 FGGY SOX11 STMN4 GPM6B TRIM9 TRMT9B NRP1 PLCE1 BTBD8 EPB41L2 CLMP HMGCS1 GRAMD1C MSI2 PAG1 CDIN1 VEPH1 CRB2 SUCLG2 NR2E1 SPATA6 ENTREP1 PHLPP1 ACSS3 WDSUB1 APC PIK3R3 CREB5 FAM219A WSB1 NLGN4Y RHOQ WDR41 TMOD1 NPAS3 USP9Y KLHL29 RFX2 CLU TMEM131 MAML2 EPHA3 VIM NBPF19 TRPS1 MAP3K1 TNC JUN SFMBT2 TRERF1 SLC25A43 EFCAB11 SLC2A3 H2BC21 SOAT1 GLI3 SPATA13 PLCB1 MPDZ F3 NEK6 VAT1L MYO10 ARHGEF6 NUBPL POU2F1 TTYH1 COL9A2 MEIS2 HS6ST2 ZNF608 BCAN ADAMTS7 MYRIP PRKAG2 TSPAN7 METAP1D EVA1C MRC2 AMZ1 SOX2 NOTCH2 YAP1 DENND2B HOPX FBXO32 FBXL7 DPY19L1 PRSS12 AMMECR1 FAM114A1 SLC35D1 HES4 KIAA1549L TCF12 H2AC6 FAM149A ZBTB20 PRAG1 LIFR HSPA1B FUT9 ETV5 FHDC1 TNS1 MSRB3 HES5 LRIG3 DNMBP ARRDC3 HSPB1 CPQ MEIS1 PAM FNDC3B NDST3 CAMK2D UPP2 GRID2 RNF213 PLAGL1 NHSL1 RNF182 PRKD1 CNKSR3 ZHX2 TANC1 AKAP12 TCIM OAF BOC SLC9A9 MEGF10 EPS15 TRAK1 ATP13A4 RHOJ LPP COL27A1 CDK18 ARHGEF40 PARD3B SPRED1 IL33 PALMD ARHGEF10 HSPA1A NSUN7 LIPG EEPD1 SIPA1L1 METRN ACSBG1 FAM13A SHC3 SLC15A2 PRKG1 ACACB CNTN3 IP6K2 CROT KIF26B PTN MED12L TTYH3 ITPRID1 FGFR3 NDRG2 ARHGAP18 ARX SLC25A37 MFGE8 SEMA5A GNG12 TBC1D1 ST8SIA1 MYO9A INTU FAM107A MN1 THSD7A B3GAT2 PGAP1 CORO2B EFNB2 HK1 GATM PPP2R2B RAB12 STOX1 PON2 ZFP36L1 SLC6A1 LAMA3 FSTL1 SLC1A3 PLAG1 ARHGAP5 AIF1L HS3ST1 FGFR1 DCAF6 PALS1 NFATC4 PLPP3 LRRC8C HS6ST3 LRIG1 FHOD3 SGIP1 SORBS1 DOCK1 NRIP1 UTRN SH3RF3 AHCYL2 SAT1 ANKS1B PBX4 NXN ARGLU1 DISP3 TAOK3 CUX1 ANKFN1 LIX1 LPCAT1 EPHA5 AIG1 HIF3A PDE4B HABP4 SLC10A7 AXL VCAN ASTN1 PHKA1 CLEC2D P4HA1 SEPTIN11 BCKDHB ANTXR1 CHST3 ATP1A2 AKAP6 P2RY14 SFRP1 LRP8 FBLN7 NPHP3 TTC23 PDGFRB KCTD13 SLC4A4 LPAR1 PLEKHA5 N4BP2L1 ADD3 PARP4 SLC22A23 NOS1AP PHF21B MGMT IVD FKBP10 REV3L IFI44 NOTCH3 LTBP1 TNFRSF19 COL11A1 MTM1 FUT8 CECR2 CD99 BACH1 RAD51B LRRC1 AGBL1 CHRDL1 KIF1B PRKX TRDMT1 TSC22D1 ZFHX4 PRKCA HES1 SORL1 REST CEP126 PSAT1 NAPEPLD PDGFD FAXDC2 BBS9 PLEKHG1 PIP5K1B PALLD PDE3A NTM BAZ1A FABP7 ITGB5 BEND4 WBP2NL POU3F3 TMTC2 LHFPL6 KCNN3 ARHGAP31 HMGN3 PRELID2 PARP8 ITGB8 BMP2K KAT2B ZMAT1 FZD8 CNN3 NBPF10 ATXN7 PID1 EZH2 MAMDC2 ATP1B2 PPM1K LRP4 SYT17 SNCAIP GYG2 PRKN PDCD4 PRDM16 PREX1 SLC17A6 PTCH1 PIK3CB ST3GAL6 LRRTM4 ADGRV1 ABTB2 FGFR2 GRAMD1B MGST3 PABPC1L PEA15 SHROOM3 QSER1 NADK2 PXDN GPR156 LIMA1 ADHFE1 MB21D2 CERK DUSP16 CCDC102B MMD2 SERPINI2 GRIP2 LRRC17 NCALD WIPF1 SCLT1 ZNF423 DTNA RAI14 SALL3 CNR1 SOX6 SGK3 NAALADL2 NOTCH2NLC ITPR2 HUNK

Column: mmc4.xlsx-Sheet1-Unnamed_3
Genes (1486): DYNC2H1 BCL2L14 BTBD8 SCLY OSBPL6 ATXN1 NTSR1 ST3GAL1 OTUD6B SUCLG2 TRNAU1AP FEZ1 USP11 TBKBP1 PIK3CB CEP43 LRATD1 NRBP2 NMD3 KIFC3 PTDSS1 DRC9 ELOVL2 GLI2 SH3BGRL MCEE ISYNA1 SLC35F1 VPS35 MTR RBM24 GLO1 SLC16A7 EIPR1 MRC2 ACYP1 CPT1A RNF207 LGALS8 HK1 ZFP82 NECTIN3 RIPOR1 PKNOX2 RTN4RL1 TOB2 BCAN DENND2B PTP4A2 INSIG1 DMPK F3 PDE4DIP OAF DCAF6 CACNG2 SLC36A1 ARHGAP23 FERMT2 ZNF549 ABITRAM SLC13A3 EEPD1 PITPNM3 ORAI2 NPAS3 TPK1 RAPGEFL1 TMEM131 HCN3 PITRM1 HPF1 ABHD12 CNN3 RAB31 DNAI1 DMWD MAP3K5 TSC22D2 KCNV1 SYT17 LIPG EMID1 GORASP2 GRIP2 FAM114A1 CHTF18 CALCOCO2 MAN1C1 STK32C INPP1 IFT38 SRGAP2 ELOVL5 INTS12 PARD3B ZWILCH EPHX4 GLUD1 LRP4 ACSBG1 CRYL1 PLXNC1 NUCB2 KIF1C ATP11A CDC7 ANKRD27 EEF2 TCF7L2 FDFT1 DISP2 GGA1 DBNL WWC1 ZER1 SC5D DNAJC1 PPIE NR6A1 RASSF2 SLC35E4 JAKMIP2 CMC2 HOPX IFT54 ACSS3 ZNF334 WNT2B NAV2 RPN1 PRPSAP1 SLC24A3 CCBE1 LHFPL2 LZTS3 OXNAD1 PER2 CNRIP1 ENO2 MINDY2 INTU GPC1 PALS1 TNC SND1 BCKDHB EPS8 GPC4 DCDC2C KLF6 EFL1 NCOA7 SNUPN DOK5 TRIM37 MALSU1 RERG TRDMT1 CDH8 BMPR1B TFRC MYCN SFRP1 TMEM67 BMP7 ALAD RNF217 PTK2B SSX2IP WDR17 PFKFB4 RNF213 HES4 WBP2NL FGFR1 NOTCH2NLC FLVCR1 MLC1 ECHDC2 ACVR1 NOS1AP EIF3J SOCS2 COL11A1 SFXN5 HIC2 PPP3CC ECE1 ACSL1 ARHGAP12 GPI SAMD12 RUSC2 VEPH1 POLR2F SPATA6L PPARGC1A STIMATE ITSN2 HOOK1 AMMECR1 SMIM12 DOCK3 GLT8D2 BCAP29 DSTN ACTN1 PTPN23 RAB40C FASN DGKZ ATP13A4 QRICH2 TBC1D30 MZT2A ZNF276 MSRA ATXN7 REEP5 PCED1B DNAI4 TTLL3 EFHC1 MEF2C ST3GAL5 MCL1 ARL6 CYP7B1 DENND6B LRRTM4 TBC1D9B AFF2 PHF12 TMEM192 DAB1 LHPP NEK6 ABHD3 ALDH5A1 SKI UBE2E2 CHP1 HSPA4L PITPNA SLC8A2 DENND11 FSTL5 CCDC148 GRIN2B PDGFRB SOX2 ATIC L1CAM ADAM11 DUSP18 SLC12A2 PCSK2 SH3GLB1 FHIT EXTL2 LRRC8C LTBP4 VEGFA PRDM10 REXO2 INTS2 CHKB TRPC4 MPC1 TLN2 NSFL1C SH3GL3 RGL1 ATP8A1 REEP2 NDRG4 GPATCH2 TMEM200A GPM6B COG7 LNPEP CORO7 LHX2 ACVR1C PPFIBP1 SEMA4A YARS1 KIAA1549L ABCE1 R3HDM1 YJU2B RSPH3 CASKIN1 DNHD1 COLGALT1 RABL2B MORN4 IDH3A CRY1 SULT4A1 GALNT18 SPATA6 DNAJC24 GRAMD1C WDR49 KNDC1 GRIK1 GALNTL6 PDE4B ZNF846 SOX9 CHKA LGR4 BAIAP2 NBPF19 SYPL1 USP54 FBLIM1 IL3RA EFCAB11 RAD9A EPB41L4B CHRM2 AAGAB XKR4 L3MBTL1 STK33 PARN COL27A1 FBXL2 EFR3B PREPL ZNF514 ALKBH8 ANKRD45 PITPNM2 ZNF512B EVC GPRASP1 TC2N CC2D1A DDI2 SLC16A2 NQO2 FAM13C GFRA2 GJC1 FAM124A UCHL1 METTL8 WHRN MTOR SQLE CLCN6 KLHL3 PSD SPATA13 SLC25A37 ZNG1F CHSY3 VIM RORA NFE2L2 RGMA NRXN2 SLK DAPK2 CAMK2B LRRIQ1 FXYD7 ABAT CAMSAP3 UNC13A SLC8A1 NOMO1 SAV1 PTCH2 EDA CNTNAP3C FAM3C GNB4 DIPK2A CDK10 MAP3K10 SLC15A2 PRR16 CELSR1 NEO1 SRPK2 SNTA1 NRSN2 FAM120C NBPF26 SHC2 CADM2 KCTD13 TMEM248 MSRB3 GLIS3 ALG13 OVCH1 ZBTB10 RAB15 BMAL2 PARP8 COMMD2 PRRT2 ARHGAP39 PON2 CNTNAP3B FGF12 EEF1A2 PTPRF SH2B2 IL1RAP NDFIP2 HEATR5A REPS2 RASAL2 MACROD2 MET TPM3 SORL1 RASGRF2 ABLIM2 CAPN15 POLI CACNG8 SLC35E3 DYRK2 CNTN4 ARHGAP31 SMARCA1 GRB10 LRP2BP EBAG9 RAB3C PAWR HCN1 CYP51A1 INHBA NEK9 SERTAD2 CEP126 MMP17 PDGFD PRKAA2 GAA SORBS1 TYW5 RAP2B CUX2 SLITRK2 UNC45A SLC4A5 ANKMY2 FAM107A KCNC2 MRPS21 TSPAN18 LHFPL6 TTC8 HMGN3 TCTN1 ITGA6 ASMTL PCED1A CNTNAP3 PIP5K1B LTBP1 MEAF6 WWTR1 ERO1B ATL3 IFT52 KHDRBS2 B3GALNT1 WDR1 AMZ1 ABI2 RGS7BP RUNDC3B ELK4 SLC2A13 ADCY9 ITGB8 PRKCZ BICDL1 TNS1 NAPEPLD SLC25A40 GNAI2 NADK2 EFR3A ESRRG WDSUB1 RASA3 TMEM65 PFKL ZNF618 ANO5 TENM1 PRKCE LAMC1 LIFR SH3RF1 OGFOD1 SCRN3 DLG2 BEND4 LPCAT1 MAVS ROR1 ANKRD44 PFKP CLCN7 PPP1R14C ZFP2 CMAS VCL KLHL4 FAM184B PLAG1 TTYH3 MINK1 MSMO1 TRHDE TMEM175 MAP2K2 BIN1 MMD2 SPEG ZEB2 SPNS2 GYG2 FAT1 LAMA2 PXDN CDH20 AKNAD1 MEGF8 FBXO44 GGH ELOVL6 TRAF6 IVD REST TAFA1 UNC13C EPB41L2 GUCY1A2 MTMR14 IQCJ-SCHIP1 SLITRK4 WDR41 FBXO27 PLCH1 NPR2 GP1BB B4GALNT3 ZDHHC14 TMEFF2 TTLL4 ARHGAP18 PCDH11X CCDC175 CLEC2D PLCXD1 SLC4A4 FAM219A FAHD2A PTCHD1 ABTB2 TMEM150C NFU1 LRRC27 DNAJC10 JAKMIP3 GRB14 BMAL1 HS6ST2 LONRF2 FANCA NPHP4 DPP6 PHKA1 SLC16A1 CYB5D2 MEIS1 TMEM145 HINT3 DRAM2 MZT2B CCDC149 DNAJC6 RFX4 NOVA2 SPATS2L ATP13A2 STIM1 C12orf75 WSCD1 CPNE2 SLC27A1 C12orf42 DEF8 RAP1GDS1 UTY BMP2K PPP2R5A LMO4 SLC60A2 FABP7 RGS20 SPRY2 ZNF780A NSUN7 ATP1A1 TPM4 PALLD EPB41L1 MEST EMC3 SCN9A FRRS1L TMEM209 SYNGAP1 GOLGA1 DNM3 DENND1A CPQ METTL25 SHANK3 CAPN1 RRAGD NDRG2 SLCO1C1 PPIL6 JPH4 TMEM164 ENTREP1 EXD3 IDI1 EVI5L WDR5 IFNAR2 TSPOAP1 SDC3 S100PBP KLHL42 PLSCR4 EGFR ATP2B1 NAF1 AZIN2 PRKCSH TPD52 PHLPP2 PLCXD3 SHOC1 ID4 CHLSN ANKFN1 ABCD3 STK3 PNPLA7 HIVEP3 MAGI2 CFAP251 RAB11FIP2 STX3 SFXN4 AHCYL2 ODF2L RSPH9 SLC2A3 SYT5 FAM228A CDK18 WASHC3 MVD NEIL1 KLHL8 MCC SLC1A1 HPS3 KAT2B QTGAL SCARA3 PPFIA3 ORMDL1 STK39 FANCC ZNFX1 TECPR2 DTD2 ZFYVE16 PTPRM BACH2 XPO5 JAG2 EIF2AK2 PRKAR1B IQGAP2 KCNH7 AKAP12 KCTD7 MTFMT PTPN2 L3MBTL4 ANK3 COQ8B PVR TUB LONP1 ATP10D P2RY14 ADAM23 ELMO2 EPHA5 OAT FGD3 ADARB1 ACADL GFM1 TAOK3 SLC6A11 PIP4K2B JAK2 PACS1 CDH10 FGD1 PTN TGFB2 SLC5A3 PCDH19 CSMD1 TIMP3 DTX4 FHIP2B ACO1 FBN2 GBA2 PLOD2 TTC23 MAPK8IP2 CAPN5 UNC5C FBLN7 COL9A1 MYO5B ARHGEF3 FAM227A LRRN3 RANBP3 CAMK2G SLC4A3 COL5A2 COQ4 DDAH1 ADCY6 USP53 ADGRV1 NOPCHAP1 ARID3B HS2ST1 ACACB FBXL19 ZNF264 BACE1 PLAGL1 OPCML CSKMT B3GAT2 FHOD3 ATP1B1 RHOQ ANO4 SRGAP2C ILK SPRED1 DST IFT56 PEA15 JAZF1 CARHSP1 FRY CHMP4B ADGRL1 TMCC2 GSS KLF8 PTPN3 GXYLT1 RIMS4 PLEC GULP1 ICA1L RFC3 TMEM267 LPAR1 GPR137B FAM161A PYGB SAMM50 SAMD3 CCDC6 SPTBN4 STOX1 JHY NBPF14 REV3L MED27 TCF7L1 CMTM4 ARHGEF6 ADNP2 DGLUCY LRIG1 CYRIA USP40 WDR25 RIMS1 CCDC171 BBS2 ERBB4 WDR13 UBASH3B PTPRE CTNNAL1 ZNF341 MGAT4A FGF9 GALNT10 DOCK9 MOK NPM2 PEX5 NR3C1 IGSF11 SOX6 FRMD3 SYT13 KDM1B DNAH7 MAMDC2 HSD17B7 ZDHHC8 HABP4 FEZ2 CSPG5 AMD1 IFT57 HSPB1 SLC7A1 NAV3 ADGRG2 PKP4 SYT7 CD99 ZMAT1 RTN1 DTNA LUZP2 IDE TTC9B LDLR NAT9 METRN GSAP PTCH1 NAMPT MOXD1 SLC9A6 ADCYAP1R1 KCNH5 FBXO30 LPL KIF1A HS6ST3 RADIL ARSB CROT EFNB2 NELFB RIMS3 BCAT1 MFSD1 ARFGEF3 CADM3 STARD4 ZMYM3 ADCY3 SRGAP2B RORB DIO2 PACC1 SCN3B RTN4IP1 PTPRT KIRREL3 AIFM2 OBSL1 EEF2K TFAP2C PCSK6 PI4K2B TMEM59L ACP6 NALCN SORCS2 TRIM67 CFAP161 ARHGEF40 ADHFE1 MAPKBP1 LIMA1 NTRK2 PLEKHM2 FUT8 PRR5 ATP1A2 CENPT SYT16 FBXL13 NRG1 RNF157 SWAP70 MIPEP RAD51B NPIPB5 MAP3K1 NUBPL SGIP1 PHLPP1 KCNQ1 GNL1 GATM PTPRK TJP1 CRB2 AXL CHL1 SGK1 SAT1 TMTC1 ACOT7 PTPN13 KREMEN1 SLC6A1 ZNG1A TPST2 CSMD2 DIS3L ZMYND8 LRSAM1 TMEM163 LAMA1 ICA1 POU2F2 ZNF862 LAMP1 PDZRN3 IGDCC4 MAP2K6 CYP2R1 NCALD WSB2 FARP1 AKT2 DGKE PCCB TUBB2A SNX10 ZNF540 TENM2 DNAJC16 PDLIM5 EVI5 MYO16 SYBU ADAMTS9 FPGT KIAA0513 MBNL2 PPEF1 TARS1 ANK2 IFT122 CDKL3 FBXO36 CEACAM19 CUEDC1 SPPL2B CXXC4 ANXA7 DIAPH3 L3HYPDH NEBL PCDH10 PXK TNPO1 DIAPH2 IQCE PGP ZDHHC2 MFGE8 FGFR3 RFX2 SLC1A3 ARHGEF10 ZBTB43 CDH13 HEATR1 B9D1 ANKRD37 RFNG HDAC9 TAFA2 TMED8 SEPTIN9 CNTN3 EEIG2 PUDP SPEF2 POR HS6ST1 SIN3B SEMA4F SIRAL1 CCDC40 RYR2 FKBP10 CDC42EP4 INPP5B LRRK2 KCNJ3 NPY MYO3A WIPF1 ITGA3 HMGCS1 RAB40B SYN3 LINGO2 GRK5 TCIM MCTP1 PRDM5 ELF1 TTC27 LMTK1 ENO1 TSHR TMEM116 OLFM3 ANO6 TRANK1 DAB2IP LPCAT4 DNAAF11 PKM SHANK1 L3MBTL3 FLRT2 MCF2 SCD ARMH1 C4orf50 GPR85 PDZRN4 MLH3 AP3B1 PARVA GPD2 CLYBL SLC7A6OS GLI3 CYP27C1 PRDM16 JPH3 TRAM1 EMC2 PSAT1 P4HA1 NBPF10 TBC1D2B RHOBTB1 TUBG2 ARID5B ASTN1 FAM81A DIPK1A PTPRZ1 DCDC1 STXBP5L LIN52 NOTCH3 SYNE1 SLC41A3 KIF16B RAB6B FBXO31 STPG2 PREX2 ABLIM1 COBL TRIM46 UVSSA LSS NOTCH2 COPG2 NIM1K AIF1L LMF2 MMP24OS ATP1B2 POFUT2 TBC1D4 UGCG CIC LIX1 PPA2 CCDC146 AGO3 HES5 ACSL3 SLC10A7 ZNG1E GPC5 MAP7D2 TTC5 MPPED1 GFAP HOMER2 CAST PNMA2 ZCCHC2 CDC42SE2 NEDD4 SQSTM1 FSIP1 PDLIM3 MID1 RFC1 TMEM63B ZNF438 MAN1A1 FZD8 CDK9 PBX4 MGMT FBXL7 HES1 ZFP36L1 SFI1 TRPC5 PIGZ ITGB5 KIAA0319 TSPAN7 FAM131A TTN AIG1 GOLGA7B ARX TNFRSF19 MRNIP NFATC4 FAM120AOS STK32B TRMT1L ACAT1 TNS2 FRMPD4 VOPP1 TSGA10 CLU SH3RF3 ATN1 SLITRK1 KLHL36 NCAM2 AP4S1 DACT1 SEMA5A SLC41A2 MECR NDRG1 METAP1D EPHA6 CACNA1C SLC25A43 PRELID2 TAB3 OPHN1 GAN LZTR1 ARRB1 ADPRS CABIN1 FAT4 ANKH GNG5 CAPN2 RAPGEF4 GPAM CDH12 RAB3GAP2 ACO2 VPS9D1 TNK2 RARB NR2E1 IFI44L LRRC17 FOLH1 MB21D2 ZNF417 RBMS3 WDR6 TBL1X THSD4 GPLD1 MYO9A FAM169A CEP135 KDM4C BARD1 APC SOAT1 RAP1GAP ALDH1L2 DNAH14 TFDP1 CACNG4 HMGCR ZBTB8B CRTAC1 HMGCLL1 PSD3 CCDC57 DNMBP AKAP7 ADAMTS19 CHST10 SERPINI2 CHFR SGCD LRP11 POLR3E TTC9 MTHFD1L CDO1 PARP4 VLDLR ZRANB3 GOLT1B HPRT1 ELL2 PLPP1 RRM2B SSBP2 PIGQ STX1A JPH1 RPGRIP1L ELMOD1 RHOJ CAMK2A PAXIP1 TOX3 INA NRG3 SMAD3 PLEKHG1 CACNB2 PCDH11Y APOO SPON1 ITPR1 ZBTB4 CCPG1 NHS CDH3 LMTK3 ERC2 FSTL1 CCDC191 FOXK2 KIF1B TRIQK MAPK11 LARGE1 IL33 SHISA7 FAT3 ADCY1 SULT1A1 P4HTM DRC4 MTSS2 ACSS1 CCDC24 ST3GAL4 UEVLD LGI4 NXPE3 GAS6 MGST3 ZCWPW2 SLC9C2 RILPL1 YAP1 ABCC4 CDIN1 FGGY MTM1 TKT SLC27A4 SLC9A9 F11R POMT2 AP1M1 ARMCX4 NR1D2 DNAAF10 SCLT1 INTS10 NAGK EIF4E3 NELFA SALL3 TTYH1 ANKS6 GABRA2 DGKI JPT2 FLCN MRPL41 AGL HIVEP2 GPR156 KATNIP AGBL1 SLC44A1 RNF40 ELP4 GNPTG ARPP21 GPR135 STK36 ZSWIM8 FBXO32 ZDHHC9 PIK3C2B POLD3 ABCD2 EVA1C CAMKV PTGFRN ZNF420 ULK4 FGF17 AKAP6 XPNPEP1 CHST3 NTRK3 CACNA1G TANC2 ARHGAP8 RPGR FAM78B DRAXIN SPAG1 NCOA1 MGAT5B DLGAP2 TANC1 MEGF10 NPY1R PLPP3 MAPK4 UCKL1 CDK14 DTWD2 PTPN5 BEGAIN KIAA0753 ACSL6 GEMIN8 PCYT1B LVRN CIAO3 MAP9 ZNF318 RABGAP1L DYNLT2B LRIG3 NSUN5 DCUN1D1 SPESP1 POLE2 OSBP MTUS2 OSTM1 BPHL PDE8A TLK1 SGK3 EIF4G3 DKK3 PPM1K ANKRD52 SCN2A DNAJA4 DAAM1 NPHP3 SLC25A3 PUS7 DYNC1I1 FOXP1 FAM135A BOC RALYL CHD5 LSM14B PTPRN2 MTCH2 ITGA2 SLC26A4 CHST11 HS1BP3 PHACTR2 SLC30A10 SLC1A4 ASCC3 SHISA9 STX5 ACER3 LIMCH1 BHLHE22 JUN STK40 ZNF155 CCDC18 EML1 RNF152 UFSP2 CGREF1 METAP1 VARS2 LAMA3 STMN4 LYN STK31 ASAH1 IFTAP IQSEC3 ZNF839 ATF7IP2 CSTPP1 LPP KIFC2 PTPRG TAPT1 ANKDD1A INPP5E NLGN4Y CELF6 SLC25A13 NTNG1 ZNRF3 ST8SIA6 OGFRL1 LPIN2 NID1 GRID1 CIZ1 REDIC1 RREB1 PABPC1L GNG12 PRORP DMTN

Column: mmc4.xlsx-Sheet1-Unnamed_4
Genes (1796): FAR2 WDR17 SLC4A5 NPIPB5 PRKCE SFXN5 GPR180 PDE4DIP LMO4 ADK KLF6 SNX10 ANOS1 SLC16A7 SYN2 TGFB2 MTMR14 VPS35 ZMAT1 QRSL1 NBPF9 RAPGEF4 AMD1 DCDC1 TRIM73 NRG1 MAVS UNC13C RNF175 PITPNM3 GFAP ADCY2 SFRP1 IPCEF1 SULT1A1 RBBP7 PRPSAP1 PRDM5 GDA MSL1 NELFA CIP2A AGO3 ZBTB8B TTYH1 ARMCX4 SYPL1 SYBU ATG4C NXPE3 ARHGEF26 ZNF730 KLF8 ELK4 MYO5B SH3RF1 FAHD2A SLC41A2 LIX1 DAB2IP TMTC1 IDI1 DIPK1B SMPD4 PLPP1 LSM7 HEATR1 ATAD2 CHRDL1 PFKFB4 CACNA1I SCD5 VPS9D1 CPT1A XPNPEP1 GPC5 NQO2 ADAMTSL3 DIAPH3 ACSS3 MTFMT SULT4A1 CDH6 RASA3 TTLL4 THRB CD99 TSPAN18 FDFT1 ARHGAP12 KNDC1 RORA RUSC2 TFRC MYRIP TMEM64 N4BP2L1 LDB2 DYNC2H1 BEGAIN KIAA0319 DMWD FSTL1 GULP1 CMC2 INPP1 L3HYPDH MLC1 ANKFN1 SLC25A25 EFR3A LTBP1 CCDC171 SLITRK5 DOCK3 PIGZ ATXN7 DOCK1 NEBL DNM3 KIRREL3 UPP2 ZNF420 ENO2 PRKCZ LYN PIGF ZCWPW2 ZBTB4 RFNG TOB2 BTBD8 ABCA10 NEDD1 RNF40 COQ8B PDZRN3 CCPG1 TTC27 RNF215 GPC1 GABRA4 COBLL1 CRTAC1 AIFM2 TRNAU1AP ACVR1 CHKB ADCY5 NOTCH2 CELF6 GPR22 RB1 JPT2 MOB3B GRIP2 MAPK4 STK36 C2CD2 BCL2L14 WDR25 NSMF ZNG1E TTC23 LAMC1 NEK9 SCLY ZDHHC9 NPM2 COL12A1 SPESP1 LPCAT1 EXOG IFT57 MTHFD2L DNAI4 EFTUD2 MASP1 ITGA2 ZNF341 FIGN FBXL19 MB21D2 TRDMT1 SLC7A1 SLC26A7 SGSM3 ZBTB43 PRMT8 FBXO36 CDO1 RIMS1 NAPEPLD BPHL SV2B ATP8B1 FABP7 OAT NEK11 EVI5 SCN1A DPP10 TRIQK DNAJC16 MCEE EGFR PCCB ST8SIA6 TUBGCP5 P2RY14 CPSF7 EBAG9 CXXC4 OTUD6B S100PBP WASHC3 SLC25A40 WDR35 BCL2 CARHSP1 PRR5 CPNE7 WNT5B DNAI1 ARHGAP42 ARX GGA1 B4GALNT3 PRDM10 CYRIA P4HA1 UBAC1 SH3GL3 CDC42EP4 GRM7 CLEC2D LNPEP PCSK2 ALAD ZNF883 FAM228A NBPF10 TTYH3 ACYP1 POLR3E GP1BB NEO1 HIF3A CRYL1 MMP17 COQ4 PIP5K1B FAM151B SLITRK1 NAV2 NSUN5 SH2B2 LRATD1 VSTM2B LIMCH1 AP1M1 CHRM2 BACH2 RAB3GAP2 CYTH3 PPM1K WSB1 MTM1 LIPG ACOT7 ANK2 TRANK1 NAALADL2 TMEM63C PSD3 PIP4K2B LAMA3 FRY CAPN2 CIZ1 GNB4 TTC9B ERMARD GRB14 SDC3 INHBA EFR3B CCBE1 PI4K2B TPM4 TCF7L2 EXTL2 TPD52 ABLIM2 MTSS2 P4HTM LZTS3 FGD3 WDSUB1 RETREG1 SLX4IP SWAP70 ST6GALNAC3 GUCY1A1 LMTK1 SLC25A43 SLC2A3 CDK9 ELF1 WIPF1 RTN4IP1 SCN3B COL11A1 ALDH1L2 CHST11 AKAP6 DTD2 PTCH1 MAP3K10 CSMD3 GJC1 AGO2 IFT122 GABBR2 AKAP7 LAMA2 ZNF318 FUT8 STARD4 REST BIN1 TBC1D4 ORAI2 PHLPP2 PHACTR2 HES4 AMZ1 ARHGAP8 BCAR3 HINT3 KCNH1 KCTD7 NOS1AP RAP1GAP2 TMEM117 GPR135 LSM14B ATP1B2 HTRA1 STK33 MCUB SIAH3 RREB1 MEIS1 PPIE ILK RASGRF2 MALSU1 NEIL1 SSBP2 LPIN2 PCED1B PIP4K2A PLSCR4 KCNC1 CACNG2 IFNAR2 MRPS6 ALCAM UCHL1 ZNF483 SAT1 CPNE5 ADNP2 TNPO1 COPG2 ARFGEF3 FOXK2 WDR6 SPATS2L CISD1 SLC35D1 PTPRM RAD51B LIMA1 CHTF18 ZNF540 SYT5 MIPEP UEVLD CCDC18 GPR176 TBC1D2B OSBPL1A CEP135 PRKN RHOQ LRIG3 TRAF5 AASS YJU2B MSI2 RHOBTB1 HK1 CDIN1 CASKIN1 PPP1R3E CCAR2 AXIN2 TMEM67 USP40 METTL8 HRH2 CNTFR TIMP3 HEATR6 KIAA1549L TPM3 HES1 PPA2 SLITRK2 CALN1 GRAMD1C SLC6A1 PPARGC1A CCDC30 DENND11 LRFN2 GLT8D2 SPATA13 UCKL1 DRAXIN FZD8 FKBP3 PLOD2 PAX6 FANCC METAP1 GAPDH GLI2 LRRTM4 RRP36 FAM120AOS NRXN3 AP3B1 EXD3 USP54 CLYBL NFATC4 ADPRS IFTAP NAMPT GRIK2 PTPRE AHCYL2 TJP1 VCP SPPL2B SLC16A9 DIO2 CHST3 PARVA RADIL DDI2 KLHL3 ABCC4 MRNIP GFPT2 TMEM116 INTS2 LRP11 FGD1 ATP10D GPD2 BMAL1 DYRK2 ADAMTS17 SCARA3 INA OSTM1 FADS3 GATAD1 AFG3L2 ANXA7 IQSEC3 VAT1L MEGF10 NBPF26 OGFOD1 MMD2 ITGA3 LRRC3B PHKA1 PITPNA ELOVL5 ZWILCH HABP4 TAFA1 HSD17B7 FAM219A ZNF417 ZNF512B NMD3 ZCCHC2 CDC7 CSTPP1 TRIM67 ZEB2 NOTCH3 MAGI2 KCNK10 SLC60A2 CDKL2 NR2E1 NBPF14 ARHGAP23 MSI1 PGP CACNA1E EMC3 TFAP2C ENO1 NECTIN3 TMEM145 ASB7 GRM5 TMEM150C JPH1 BAIAP2 IDE SPATA6L TSC22D2 PALLD RAB40B NOTCH1 TTN HPF1 SPTB CYP7B1 ABLIM1 ESRRG TNS2 MECR NBPF15 DNAAF10 SOCS2 ZNF846 FBXO30 CCDC146 FDPS ACSL3 JAK2 PNMA2 LDLR SHC2 KCNQ1 SFI1 HSPA12A PARN POLE2 TCIM PARD3B STXBP3 NPR2 PCDH11X TBC1D30 TNC CYP27C1 ANK3 ZDHHC11 NOTCH2NLC MAN2A1 GPAM CHMP4B ZFP36L1 TNFRSF19 AKT2 CNTN4 FKBP10 LRRC4C BCAT1 SOX6 BCAP29 ATN1 MAMDC2 CACNA1A RFC1 ACVR1C GHR GRIA4 ARHGAP5 NDRG4 KAZN EML5 CDC14A IVD SPEF2 PRELID2 GYG2 RAPGEFL1 BRI3BP TCF7L1 CAPN1 FAM114A1 CHD5 CACHD1 ARHGEF3 FSTL5 ULK4 LRRC37A3 TBL1X ADHFE1 PPFIBP1 VCL MAP2K6 GLUD1 MYO3A ZNF385B MYO16 RAB31 ATP13A4 SSH1 GPM6B LSS HS6ST2 MGAT4A FAM107A KCNQ5 ARSB SLC10A7 ID4 BCKDHB CRY1 GSAP CDHR3 PARP8 ARMH1 MOXD1 GXYLT1 KLHL1 RSPO3 RUNDC3B PIK3R1 TAPT1 HOMER2 TMEM14A ACTN1 DNAJC6 CSNK1D KIF1C CAMK2A SLC15A2 SAMM50 ACO2 ENTREP1 RASGEF1C WSCD1 ANKMY2 MSRB3 TRPC7 TCTN1 ITPK1 ABCA5 RAB40C PEX5L SLC25A13 CMTM4 SOAT1 POR NDRG2 ZNF862 LHFPL2 PDK1 RTN1 ITGA6 BMP2K RFX2 SPATA6 TTC7A SORCS2 LONRF2 SLC24A3 LRRC63 C2orf72 SAMD4A RAI14 PITRM1 PTP4A2 BARD1 GNL1 FSIP1 LIN52 IFI44L PBX3 GPT2 UST PRKCSH MTR MRPL41 PIK3C2B NDFIP2 FBXO31 PACS1 ZC3H12B HELLS ZNF438 TANC1 SLC27A1 MCF2L2 PREPL CKB COL27A1 SLC27A4 FAM81A TANC2 RNF14 EMID1 SMIM12 TEC PDGFD WDR19 BCAN TAOK3 COG7 FAM120C ACP6 ZNF461 OXR1 AFF2 CCDC191 B3GALNT1 CPQ ZRANB3 TBC1D1 TSPAN3 ATP2B4 SNUPN PHLPP1 PPIL6 RABGAP1L LPAR1 EVA1C PYGB SND1 STX5 TRIM46 PCDH10 IDH1 XPO5 KCNH7 ARHGAP20 VEGFA NYAP2 DNAJC10 MCC LMF2 E2F5 CYP2R1 FBXO44 NFE2L2 MTMR8 FAM161A TBC1D9B NECAB1 KCNB1 ZNF25 SNX19 FBLN7 ZNF839 ADCY3 ARPP21 NAF1 PRDM16 ARHGAP26 GNAL CACNA1C ZNF780A GPR156 PRKAG2 MAPK11 OPHN1 DYNC1I1 AKT1 JHY ZNF85 CGREF1 LGI4 LRRK2 RAB11FIP2 GRIN2A ADARB1 REEP2 PLEC LIX1L STIM1 SOX2 ATP1A1 TMEM131 DNA2 STK40 THSD4 ITPR1 UFSP2 PUS7 AGL ANKH AHI1 USP53 SPAG1 KCTD13 EEF2K EPB41L2 RILPL1 ATP1A3 XKR4 ACTR3B ZDHHC2 ALKBH8 NRBP2 AKNAD1 SGK1 IL3RA TENM3 PXDN CACNG8 SIN3B AEBP2 WDR11 OAZ1 GABRB1 STK39 ZMYND8 SSBP4 PPID PTPRZ1 LRRN3 SYNGAP1 PTPN23 MAP7 FAT3 RPAP3 SH3GLB1 MAP3K5 CHP1 TMEM132D PDLIM3 LRRC17 NR3C1 TFDP1 ARGLU1 RING1 IDH3A TSHR PRRT2 ZNF334 GCA CDK18 NTNG1 ACTN2 ZMYM3 FAM241A PVR ECHDC2 WBP2NL POLG NADK2 SAMD5 ARHGAP39 SRPK2 DONSON GRIN2B MAPRE3 IFT38 SLC4A4 PDE4B SLC16A1 KHDC1 PSMB5 GPLD1 BCL6 CDK6 LINC02798 REDIC1 COL4A5 LRRTM3 ROR1 PITPNM2 CHST8 B3GAT2 FOXP2 ANO6 GPI MGMT FPGT DPH7 HCN3 GRB10 MRC2 PDGFRB EEF2 SUPT5H GRIK1 PLEKHM2 HDAC9 EPS15 EFHC1 ABCD3 ZFYVE27 OSBPL6 GRM1 FOXP1 SCN2A PPP2R5A PKP4 AIF1L RYR2 KCNV1 EIF4E3 SDR39U1 L3MBTL4 MVD TRAF3 ABITRAM CMAS TECPR2 SLC2A13 VIM GABRG2 STK24 CCDC175 KDM4C DNHD1 RUBCN KLHL14 PUDP CNN3 ZHX2 KAT2B GEMIN8 TTLL3 ACACB NID1 RNF213 LIFR CNTN3 ADAM23 GPC4 ADAMTS19 RGL1 MID1 CSPG5 WWC1 DISP2 OVCH1 ZNF365 AKAP12 CSGALNACT1 FBXL13 KATNIP MGLL FBLIM1 WWOX FAM131A CNIH3 EVI5L IGSF21 IQSEC1 IGSF11 LRRC27 JUN PAWR IL12RB2 DENND2B PXK DTX4 JAG2 DGKH PTGFRN BEND4 UNC45A PTPRG TMEM232 DOCK9 NUP50 SSX2IP TRPC4 MEGF8 ADGRB1 RGS20 SPOCK1 SLCO3A1 CAPN5 NSUN7 SLC26A4 MATCAP2 PRKCB TLK1 KCNT2 ID2 KCNN2 IL1RAPL2 ZFP82 CHKA KIAA0753 MLH3 DUSP18 WDR13 SAV1 IGDCC4 LAMA1 PLCXD3 FAM13C NRXN2 SLITRK4 EPB41L1 SORCS3 CADPS2 ASAH1 HS3ST5 SASH1 TMEM209 IPO5 LZTR1 TXNDC11 TTC39B COL4A6 GNG12 GNAI2 CAMKV GLI3 PDIA3 VOPP1 GRB2 DYNC2LI1 MRPS16 TARBP1 KLHL42 HPS3 HYDIN CAST ZNRF3 ADAMTS9 ADAM11 UBASH3B CAMSAP3 ABCE1 REEP5 TTC9 SGSM1 ZNF276 ELL2 WSB2 BICDL1 GNPTAB SMC1A CHPT1 DZANK1 SNX7 DSTN PKNOX2 KHDRBS2 ATP5MC2 DMPK RNF8 SLC1A1 GRM3 QRICH2 GUCY1B1 SHISA7 FAT4 TUB ELMOD1 WWP1 PLCXD1 SLK SFXN4 CASZ1 NIM1K TSPOAP1 HES5 DOK5 CCDC57 HSD17B12 WWC3 ANKRD30BL ITGB8 QTGAL LGALS8 PPP2R2C MTHFD1 APC CIC FANCA MAP9 HIC2 RFC3 DLG2 MCF2 SALL3 ADCYAP1R1 LTBP4 SLC35F1 STIMATE RAP1GDS1 SH3BGRL SUCLG2 CKLF INPP5B NCKAP5 PLCH1 PPP1R12C DRC9 ERICH3 DRAM2 TENM1 EEPD1 NPY1R SHANK3 PCDH19 DNMBP NR1D2 ZDHHC14 YAP1 DMTN RNF217 PRSS23 RASL10A AXL ANKS6 ZNF514 SOX9 BLTP3A MAN1A1 PLA2G12A CSMD1 PDE8A TPK1 SQSTM1 ZNF264 RALYL NEDD4 SC5D NRG3 STOX1 TSC22D1 SLC12A2 GOLT1B IL33 ARAP2 INTU ATP1A2 WDR1 HADH SGK3 CHFR TMEM267 GRK3 DARS1 JPH4 MAN1B1 CCDC24 CAND2 SMARCA1 LPL CROT RANBP17 TOX3 C12orf75 F3 MCF2L PEA15 PFKP NCAPG2 ANO3 DIMT1 ADCY8 ARHGAP15 RFTN2 FLNB ASTN1 TKT ISYNA1 BRINP1 DENND6B NCALD GPRASP1 STAT2 FAM124A DST ANO4 NHS ODF2L CRISPLD1 ZNG1F CACNG4 FNDC1 REPS2 SLC13A3 PFKL SLC1A4 CHLSN ZDHHC8 DNAAF11 HOPX NPHP3 ATL3 DEF8 TRIM37 CSKMT MGAT4C ANLN PRKD1 UACA CNTNAP3 CAMKMT MGST3 NACA NCOA7 ZNF549 CDIP1 LRP4 PRKCA INTS10 IFT54 DNAH14 KLHL8 AMPH NIPSNAP2 PALS1 EFL1 FASN ARL6 MDGA2 UVSSA PTPRN2 EFCAB11 ACO1 ATIC GALNTL6 NOPCHAP1 GPR137B DNAH6 MFGE8 MTCH2 FAM3C ARHGAP18 PRKAA2 RAP1GAP PCDH9 ECE1 PKM DTWD2 FNDC3B MORN4 TARS1 SCD RAD9A DNAH7 SRGAP2 GFM1 SLC25A3 YARS1 SULF1 LRIG1 NEK10 ELP4 MZT2B ENTREP2 ABTB2 DNAJC1 NALCN PLXNC1 PTPN13 SLC16A10 SLC35E4 FHIP2B PARP4 ST3GAL5 NAV3 RABL2B COLGALT1 SYT17 MYCN TRPC5 TMEM175 LAMP1 E2F3 BICC1 SRFBP1 ANKRD52 FGF14 PLPP3 PCDH11Y EPB41L4B MACROD2 PTPRT DNAAF4 CCDC50 RAB27B SKI RGMA SRGAP2B CHST10 MCL1 EIF3J PRXL2A GALNT17 MSMO1 SETD4 PREX2 IFT56 FBXL7 ACSS1 ANO5 DIPK2A ST6GALNAC5 DRC4 FAM169A TIMM44 CRY2 SLCO1C1 ITSN2 FLCN STK3 SLC1A3 APBB2 LVRN NELFB LSAMP CACNB2 RPGR CALD1 LETM1 NSFL1C SLIT1 TENM2 SCUBE1 GRIN1 TAFA2 ADCY9 JAKMIP3 MCCC2 SPRED1 FLRT2 H2BC21 VAMP2 SEPTIN11 CNTNAP3C TUBB2A GBA2 MAPKBP1 MAMLD1 PTPRF AMMECR1 C8orf34 ADGRG2 LRFN5 FLVCR1 THSD7A TMEM59L NWD2 DGKI NRG2 GPATCH2 SCP2 MMP24OS SCN9A ACAT2 ZFYVE16 NAGK EML1 TAB3 LRP1B UGP2 TMEM63B RSPH3 FAT1 IQGAP2 ELMO2 FEZ1 SRGAP2C NTN4 POLI CNTN1 LGR4 LPCAT4 JAZF1 DTNA MED27 GAN ABAT KITLG SLC25A37 EIF2AK2 PTPRK IFT172 UGCG SLC6A17 BOC RFX4 STK32C PTN FAXDC2 B9D1 CC2D1A WHRN TYW5 TUBG2 CPNE2 GNPTG CENPT ABI2 LGI1 PROM1 CYB5D2 COL5A2 CNTLN MAP3K1 CIAO3 INTS12 FGF17 NRSN2 RBSN CFAP161 FAM227A CCDC85A HCN1 MAP2K2 RCAN1 F11R UBE2E2 SLC44A1 COL25A1 KLHDC1 GPR63 IQCJ-SCHIP1 PCED1A LHX2 TNR GOLGA1 ANKRD27 GORASP2 JAM3 ITGB5 MTHFD1L DUSP16 TMEM65 VEPH1 CEACAM19 NDRG1 AGBL3 MACROH2A2 CFAP251 PTBP1 HS6ST1 HMGN3 ERBB4 FGFR3 PIK3CB VAC14 SLC30A10 FBXO32 CCDC148 GSS DACH1 L3MBTL1 POFUT2 CAPN15 CDR2 WDR5 MEST PBX4 PLPPR5 APOO SAMD3 CNTNAP3B KLHL4 PTK2B PON2 CHRM3 ANKRD45 MOK DGKE DIAPH2 R3HDM1 ABHD12 ADAMTS3 LRRIQ1 SIMC1 GAS6 BMAL2 ALG13 ZSWIM8 MAST4 GAREM1 ORMDL1 IQCK DPF1 CDH10 AZIN2 FGGY SYN3 NBPF19 ADGRL1 CDK10 SMAD3 NAT9 NCAM2 RBMS3 ICA1 EDA ZNG1A TRAM1 TRMT1L SYT13 SEMA4F RGS7BP EEF1A2 LRRC8C RIMS3 FBXL2 CDH20 METTL25 EMC2 SLC8A1 CEP43 LONP1 FBXO27 DPH6 FGF12 FGFR1 ST3GAL4 PNPLA7 REXO2 PCYT1B ACSF3 LPP CDKL3 RTN4RL1 JPH3 DAPK2 NPAS3 OPCML CHSY3 FRRS1L SLC9C2 MANBA MPPED1 ELOVL6 PLAG1 SQLE ATP1B1 SLC8A3 COL9A1 HPRT1 NELL1 GLO1 PLEKHA6 RERG KIAA1958 NEK6 CLCN7 POU2F2 SERTAD2 ERO1B INSIG1 VARS2 ATF7IP2 ARHGAP31 AGBL1 PTPN2 SGPL1 JAKMIP2 MZT2A CDK14 TBKBP1 ASMTL CDH12 RAB6B GATM ACSL6 STMN4 NUCB2 WDR49 DKK3 LINGO2 OXNAD1 CCDC149 GRK5 HLCS RSPH9 AIG1 PLEKHG1 RIPOR1 ARID5B UNC5C CAMK2G WDR41 CACNA1G THSD7B SDK2 ALDH5A1 WWC2 NR6A1 DISP1 SPRY2 EFNB2 POLD3 CUEDC1 POMT2 TRAF6 PAXIP1 CABIN1 IQCE DMD BBS2 HMGCR MINDY2 TRHDE HMGCLL1 CANX PLAGL1 REV3L CHL1 TPST2 ACADL ZNFX1 PABPC1L SCLT1 ARHGEF40 ZFP2 MFSD1 KRCC1 TC2N TMEM163 CELSR1 FAM184B ANKDD1A SGCZ AZIN1 MEAF6 FOLH1 CTNNAL1 SPTBN4 SNTA1 NIN GPR85 DGLUCY ARHGEF6 NEURL1 TTC8 ARMC9 TRERF1 HMGCS1 CALCOCO2 BTBD1 PLEKHA7 CLCN6 DENND1A OAF NTNG2 TNS1 ZNF155 EIF4G3 PDE5A CTNNA3 PDGFC TCTN2 CDC14B FEZ2 DLGAP2 MYO1E NFU1 KIFC3 SEPTIN9 ABHD3 SREBF1 CDC42SE2 RNF207 ELOVL2 SHOC1 ACER3 CAP2 EIPR1 SEMA4A TMED8 ATP2B1 SERPINI2 ACSBG1 EVC KIFC2 DYNLT2B SLC44A2 WWTR1 IFT52 PCGF6 MBNL2 MRPS21 SHISA9 ARRB1 RHOJ SPEG DNAJC24 FGF9 RPGRIP1L GUCY1A2 HS1BP3 ANKRD37 TLN2 ZBTB20 ICA1L RASAL2 TNK2 RNF157 ST3GAL1 AP4S1 CRB2 FAM135A TMEM200A CSMD2 PDLIM5 ATP11A ADCY6 RANBP3 METRN RRAGD AFF1 FRMPD4 ZFHX4 PRKAR2B HSPA4L FERMT2 TMCC2 PSAT1 LHPP ASCC3 JADE1 TXK SLC5A3 RAPGEF5 PHYKPL PPP3CC FARP1 EPS8 ADGRL2 LRSAM1 PTPRJ ARHGEF10 FBN1 SERPINI1 DCAF6 PRICKLE2 PPEF1 PRKAR1B OBSL1 METAP1D ANKUB1 MYO9A HEATR5A BMP7 NUBPL HSPB1 CCDC6 PRORP SLC9A9 DIS3L CADM3 FBN2 CTDSPL MYLIP DDR1 SCRN3 ZNF804B GRID1 STON2 IL1RAP GGH GABRA2 CNRIP1 KIF1B KIF1A CHST15 FHOD3 FHIT CYP51A1 SLC4A3 NPHP4 OGFRL1 PPP1R14C LRP2BP SEMA5A PPP1R14B RBM24 CLU FRMD3 PIGQ
